Paper: PMC5849599
Gene lists read by software from the paper's tables and supplementary files (Rummagene). Names were converted to human gene symbols, whatever the organism studied; row order is not kept.

Column: 41467_2018_3099_MOESM11_ESM.xlsx-Sheet1-Unnamed_8
Caption: Methods section, Fig. 1a, Supplementary Data 6–7. TP53 was the most frequently mutated gene (**9**)  Supplementary Dataset 9
Genes (5): COP1, STK11, KEAP1, PTK6, RB1

Column: 41467_2018_3099_MOESM9_ESM.xlsx-Sheet1-Supplementary_Data_7_Significantly_mutated_genes
Caption: found eight significantly mutated genes (Q < 0.01, Methods section, Fig. 1a, Supplementary Data 6–**7**)  Supplementary Dataset 7
Genes (8): GAS7, STK11, RB1, TP53, ADAMTS12, KEAP1, NTM, ADAMTS2

Column: 41467_2018_3099_MOESM15_ESM.xlsx-Sheet1-Supplementary_Data_13_ClaNC_classifier_genes_and_differentially_expressed_genes
Caption: with higher expression of ERBB2 and TP63 (Fig. 2b, Supplementary Fig. 8a, Supplementary Data **13**)  Supplementary Dataset 13
Genes (836): INHBE, ST18, PSIP1, GLTP, ABHD14A, C6orf132, BNC1, RPH3AL, CDCA5, RAB25, KRT16, CD55, MMP24, GPRC5A, ABRACL, SNAP91, TMPO, JPT1, RCC2, CCNE2, CCDC183, TSPAN14, GINS4, SYP, PNO1, CALY, LRRC59, PTPRE, ACTL6B, RALGAPA1, SCG5, STYK1, MAPK8IP1, KDELR3, CLTB, TLCD3B, CLDN1, ADH7, HCAR3, GJB6, CACNA1B, FANCB, RUMY2, CEP55, HNRNPR, MRE11, CARTPT, ALG3, TOLLIP, DNAJC6, SMPD3, SFPQ, GJB2, IVNS1ABP, CDCA7L, PERP, OGDHL, SPR, PHLDA3, NTF4, ST3GAL5, RAD51AP1, ASPHD1, ALDH3B2, ANXA2, BLM, KPNA4, CHEK2, RAB39B, CENPA, CEACAM6, ICAM4, FOXG1, NREP, RETSAT, RFC4, PRODH, CFI, REEP2, RAB27B, MTR, SNRPG, OSMR, SYNCRIP, MALL, PEDS1, ACRV1, LIPH, LRRC31, TMEM198, BRME1, MUC21, NCAPH, LYLDT1, SIAH2, KIF3A, RNASEK, FAM111B, ATP1B3, TSKU, DCLRE1B, DDIAS, TNFSF15, TCF3, DDX55, MBTD1, S100A6, OMG, ARHGAP33, FOXI1, AHR, ANLN, NEUROG3, C4orf46, SNRPA1, TTK, GNG4, TCTA, TGIF2, POP1, PLA2G10, SRRM4, CRMP1, LRRC75A, JADE1, DEK, RAB34, AKR1B15, NDC1, LHPP, PKIB, NECTIN4, CASP8AP2, KIF18A, ASXL1, TNFSF13, E2F1, DMTN, SRSF1, STING1, INSM1, STK36, HNF1B, DYNC1I1, WDHD1, TOPBP1, PTHLH, KRT31, PON3, SUMF1, ORC1, NFE2, TAGLN3, RHOV, ABCC3, CDCA2, GINS1, UNG, PES1, NUF2, TMPRSS11D, CACNA1D, COLEC12, POLE, TMPRSS11F, CDCA4, AKR1B10, TMEM41A, ADAM8, GTF3C5, TMEFF1, MYBL1, SCG2, TPD52L1, PLCG1, FOXN1, MAPRE3, CCL22, MYOF, RNASE7, GJB3, COQ3, ZFP36L1, USP1, ALDH3B1, CCDC18, PSMC3IP, TMPRSS4, KIF11, DIRAS3, KRT5, NEUROD1, ASF1B, GRIA2, AP2M1, PSRC1, ZNF695, ARHGAP11B, ITGB6, GRIA3, CACNA1A, RHOF, PPP1R9A, ST8SIA5, DDX25, POLA2, SKP2, ST6GALNAC1, TMBIM1, LHX2, CAD, NAPB, SACK1A, PRELID3A, RGL3, MYEF2, KRT6B, ARHGAP11A, TTLL4, PRC1, MGLL, CTXN2, HELLS, TUBA1C, SMC4, A2ML1, KHDRBS1, NAA25, POLA1, KRT14, SKA1, TNR, LIPI, IGSF9, KIF5C, P2RY2, CSF2, CAPN8, KMT5C, SHCBP1, TSPAN6, CHGA, BUB1B, SPDL1, S100A7, CCSAP, ILF3, MCM2, TERF2IP, ZDHHC22, PRSS8, ENPP4, SACK1D, ATP6V0D1, DCP2, CAMK2N2, SH3RF2, SRSF11, TET3, HDGFL3, CAPNS1, S100A2, CREBZF, PLK4, NDFIP1, RBL1, P4HTM, KRT34, KIF20A, BTBD17, HLA-DMA, KRT74, NECTIN1, LMNB1, RILP, BAZ1A, COMT, RIPPLY3, ARID4A, KRT17, BRCA2, TP63, SRSF2, CELF3, PSD, MUC1, CSTA, CHRNB2, ABCC8, SCG3, MCM5, CTSH, SLC16A5, S100A16, TRIM29, LTA4H, GNB5, KRT6C, RRM2, PARPBP, SERPINB2, UNC80, CDC7, BEX1, SCGN, RRM1, CHDH, RAP2B, SLC49A3, KRT6A, KLK9, NEMP1, ZNF254, SLC7A14, GNAO1, SCN3A, RBM39, GTSE1, UNC13A, MELK, ASCL1, DNA2, ATP1B1, ASPM, VWA5B2, SPDEF, SPRED1, TOP2A, NCAM1, CDC42EP1, TCF19, CCDC14, ZDHHC7, GPC2, CKAP2L, FAT2, PSMD2, MUCL3, FAM222A, TYMS, KCMF1, NUP160, ITGB4, U2SURP, CHGB, DEPDC1, RIPPLY2, SGSM1, CENPH, TNS4, EXO1, UBR7, SMIM8, GPR87, C1orf116, MYT1L, SLC16A4, MCM10, RIC8B, RGS7, SYCE2, NCAPG, WDR75, FOXM1, CDC20, YBX3, ACBD7, SFN, MGST2, PTTG1, TFRC, EFNA4, SEZ6, KCNB2, PLAUR, ERBB2, SHMT1, TK1, FANCA, HLA-DQB2, NEURL1, HRH3, TMC6, LRRC8E, TIMELESS, SV2A, BORA, SACK1C, TRAM1, SRSF10, KIF14, KRT15, GKAP1, TACSTD2, KIF18B, VSTM2L, GINS3, XKRX, KRT77, C16orf89, SERPINB4, AMER3, TROAP, FBXL17, TMPRSS11A, C18orf54, TMEM40, RIMBP2, ELAVL3, CCNB2, LRRC49, AHI1, PCSK1, RNASEH2A, SH3BP1, E2F2, FRRS1, VSIG1, NRCAM, TPX2, FANCD2, GJB5, DSCC1, RPL18A, RUNDC3A, FBLL1, CPLX2, DEPDC1B, NOL8, HES6, CLSPN, PWWP2A, ZNF620, CEP78, TIGD3, PMS1, SPRYD3, YAP1, CDKN2D, FBXO43, CTSD, INA, BUB1, STXBP5L, HOXC4, CLCA2, HMGN2, CLCF1, MCM7, GSDMC, SERPINB3, KRT13, POU2AF2, UNC79, FAM174A, SGO2, TLR2, GNAZ, DNER, GNA15, RPS7, NAT16, HMX3, KNTC1, ZWINT, MAST1, DPYSL5, KCNH5, CDCA8, LRG1, SH2D4A, CENPW, RIMS2, NLRP12, CHRM4, GGTLC1, RXFP3, SPC24, NAPSA, DSN1, CDC6, TRIM16, HOXC6, COL2A1, RUMY4, CBFA2T2, NUP153, CRY2, CASP8, RAD51AP2, POLQ, PHF21B, RAET1G, WNT4, MTBP, BCL2L12, SMC2, E2F8, ICAM1, XRCC2, B3GNT6, PTDSS1, PAXBP1, RAD54L, MCM3, CCDC77, FAH, KLF1, SYT5, XKR7, IL4R, BRIP1, HMGB2, CALM1, GRHL2, ACYP1, ACTL6A, INCENP, SLC34A2, NPC2, NPAS2, SYT14, FERMT1, TMEM92, SLC52A3, PKP1, MVP, DSG3, MSI1, SSX2IP, TEAD3, PLK1, WDR62, TEDC2, UBE2L3, CER1, CAPG, CDK5R2, NASP, ITGA3, CHTF18, LPAR2, MLLT11, DNMT1, UBE2S, BSN, SCRT1, PTPRN, EZH2, NOL4, GBP6, MEX3A, PFN2, SH3GL2, ATAD2B, GHSR, CDKAL1, RHOD, RCC1, CSE1L, CEP135, ELAVL4, RAET1L, KIF1A, TUBA1B, CHEK1, STMN1, CPE, RUNX1, RAD54B, RPL7, TMPRSS2, ALPK1, SGO1, SCEL, MCM6, MROH6, CDK2, ERGIC1, APLP2, SLC36A4, PLEK2, PPM1E, PMAIP1, PAQR9, RUFY3, BCL2L15, HYLS1, CDCA7, SASS6, TMEM63A, RARG, LIG1, PCYT1A, FBXO5, RHBDL2, RAD51, MPZL2, CNDP1, STK38, KCNK3, GOLGA7B, ATP6V1G2, QDPR, TMEM163, TMEM151A, SPRR2G, CFC1B, UHRF1, RAX, NKX2-2, TMEM106A, STARD10, ECT2, VGF, SQOR, KIF4B, FCHSD2, SNAP25, KPNA7, SLC16A1, HOXC5, FRMPD1, CNIH2, HCN3, LGALS3, RPTN, ACSL5, COQ10A, FEN1, FANCI, KIF23, SPRR2D, RHBDD2, CISH, MYB, E2F3, ICA1L, GSE1, KDM2B, GRHL3, PIF1, HMX2, ANXA8L1, HJURP, SPRR2E, SPC25, RHCG, VTN, GGCX, CEP152, CASP10, PRRG2, PDXP, HKDC1, ZNF540, ZNF367, GALM, CYSTM1, RSRC2, IQGAP3, RNF138, KCNC1, TGM2, NCCRP1, TMEM145, CCP110, EME1, CAVIN4, DDX31, B3GNT8, SARAF, SGMS2, B3GNT7, PRP4K, SFTA2, RAB3C, PNMA2, NRXN1, USP28, PARP4, HCAR2, ITGAM, ZBTB4, SLC6A17, CYB5R2, IRAG2, SNPH, NDC80, RAD17, S1PR5, STIL, PPIAL4G, TSPAN31, CELF4, ATAD5, KCNH6, INAVA, HASPIN, DLGAP5, CLEC5A, UPK1B, TMTC3, PI3, MAPRE2, TICRR, ATXN1, ADGRF5, LYPD3, S100A11, KIFC1, SKA3, TRPV4, CNN2, SPRR3, IL1RN, SPRR2A, CCDC112, HAUS8, LYN, CENPF, KIF15, FIRRM, TOR4A, PASK, B3GALT4, TSPAN1, AP3B2, SYBU, VAMP2, CERS3, SLC8A2, CLIP4, ADAT2, SLC39A2, FGFBP1, UGT1A9, RBM12B, SCML2, PRPF40A, CGB7, DONSON, MTMR7, XXYLT1, SPRR1B, RFC5, PTPRN2, CHRNA2, TRA2B, TRIM34, DSC3, C5orf34, RACGAP1, TFAP2B, SLC35D3, GJD2, ST8SIA3, ARHGDIB, PCNA, SAP30, SYN1, GMNN, CAMK2B, TPRG1, SLC46A2, GPC1, RNASE1, SYT4, TRPM5, ESCO2, MICALL1, SPRR1A, CADPS, HSF2, S100A8, HEATR1, SERPINB5, SVOP, SLC6A8, KIF2C, PPM1D, ALS2, BID, BRCA1, ICA1, GMPS, FOXN4, RUMY1, PPP3CB, PLEKHN1, SLC2A1, NEUROD4, GPR6, ANXA8, CCDC150, TERT, GDAP1, SLC39A8, TMSB15A, TRIM5, CYB5D2, ANXA7, GFI1B, HNMT, KRT78, UGT1A7, MCM8, TACC3, CHAF1A, DRAM1, CHAF1B, FHOD1, FUT3, PIMREG, GPR15LG, CIP2A, E2F7, CDKN2C, HTR3E, TAF5, CYP2S1, SYK, UGT1A6, CAPNS2, CAMKV, MTCL3, ART3, ONECUT2, DUSP26, SPINT2, NUSAP1, RAI2, ANO7, SERPINB13, MYBL2, ASB4

Column: 41467_2018_3099_MOESM15_ESM.xlsx-Sheet1-Unnamed_1
Caption: with higher expression of ERBB2 and TP63 (Fig. 2b, Supplementary Fig. 8a, Supplementary Data **13**)  Supplementary Dataset 13
Genes (283): ANG, ABCC8, PLEKHN1, LHX2, NABP1, ZDHHC22, INA, WARS1, DGKB, EFHD2, RAB3B, DLGAP3, ZNF836, AJUBA, ANGPTL3, KCNH7, NOP16, SLC7A14, AGBL4, GUCY2C, GDAP1, SLF1, NGB, KRTAP1-3, CEP41, CNN2, CDK5R2, SFXN4, CDK19, YBX3, SLC36A4, KCNH6, SLC6A20, DUSP12, SHROOM2, KIF1C, MOAP1, TTR, A1CF, ATP6V1G2, DDC, CTSA, CEACAM20, VEZF1, PTF1A, ST8SIA5, PLS1, ODR4, RHOBTB3, METTL4, MGAT5B, PHEX, CLEC6A, SLC33A2, TNFRSF1A, CDC42EP1, GNAO1, SOX1, CTXN2, APOL3, MUC13, CCDC102A, TMEM145, LYPD5, SYN1, HNF4A, SERTM1, COX7B2, COTL1, DCX, CAMK2N2, NPBWR1, NSG2, RGS7, NPAS4, MRPL46, TAGLN3, LYPLAL1, ADCYAP1, STARD10, MAGED4B, DLL3, AHNAK, TM4SF4, CHGA, ANXA4, NRSN1, MLKL, GUCA2B, GRM2, SLC2A9, NEXMIF, ESRRA, TRIM9, CCDC177, RTL5, UNC79, CELF4, TLCD3B, AIF1L, SEZ6L, SYP, PCSK2, IHH, KCNE4, FZD8, CNTNAP2, UNC5A, SNCAIP, HCN4, GBP4, BEX1, GAD2, CCDC15, GRIK3, FAM178B, TM4SF5, DNAJC6, GRM8, GUCA2A, SMPD3, ASPDH, POGLUT3, ACYP1, CHRM4, TMEM151B, SYT4, CDKN2C, SNAP25, ATCAY, WDR73, CDK5R1, GPRIN1, SLC6A17, SLITRK3, SCGN, NELL1, TRADD, CIROZ, KIF12, ISL1, SLC26A2, C1QL3, RUNX2, NR0B2, PTGES2, ARSL, FPR1, CPE, F2, CDKN2D, DTX4, ITGB4, CADPS, FAH, TIAM1, SLC35G2, DUSP26, PTPRN, FGB, CTAG2, SERPINF2, RAB9B, KISS1, TUBA1A, ZMAT4, UBR7, TMED6, CDH7, APOC3, CDH16, ASCL1, OTULINL, GJD3, EXTL3, NMUR2, TCERG1L, PHYHIPL, ELAVL4, ICA1L, NDUFB9, ANXA1, TMEM151A, ACTL9, RRS1, TRPM6, HNF1A, ZNF74, FGA, GRP, MAST1, CELF3, BRSK2, BCS1L, METTL18, RIPPLY2, RNF149, TOX, PDCD1LG2, ABCB1, EFNA4, IL4I1, RYR3, HGD, ELAVL3, PDZD4, CALCA, CACNA1A, ANXA13, IGFBP1, SEC11C, PSIP1, PROC, GABRA1, FGL1, VANGL2, HSF2, DPYSL3, TNFRSF10B, SDK2, PCSK1, UNC80, GDAP1L1, ZCCHC8, ITGB2, GPR6, SRRM4, HOXC8, SLC2A10, INSM1, ACTL6B, RGS17, XKR7, SMAD9, TLR4, SLC39A5, SCG3, ANKS4B, MPPED1, CTAG1B, CTSB, AKR7A3, KCNA1, GOLGA6L10, MARCHF4, CAMK1D, NPPA, SLC71A2, PHF21B, NEFM, TMEM121B, STK32A, CHST11, MAPK8IP1, EPHB1, SH3GL2, KLF1, ST6GALNAC4, SNAP23, KCNH5, RFX6, CNTLN, BCL3, LYPD1, CHD5, KRTAP2-1, KCNC1, EPM2A, KIAA1549L, FIMP1, RXFP3, MYT1L, SPINK1, RUNDC3A, LAMB4, AQP7, SEZ6, PCDHGC4, AMBP, RTBDN, AKR1C4, ITGA9, GC

Column: 41467_2018_3099_MOESM15_ESM.xlsx-Sheet1-Unnamed_2
Caption: with higher expression of ERBB2 and TP63 (Fig. 2b, Supplementary Fig. 8a, Supplementary Data **13**)  Supplementary Dataset 13
Genes (509): SLC18A1, CEACAM6, GRAMD2A, FIMP1, ELAVL3, AHCYL2, AMOT, MUC13, ACTL9, RPGRIP1, CALCB, RNF186, RNF24, GKAP1, NPTX1, SCN3A, PLA2G12B, PTDSS2, ELAVL4, MRAP2, AIF1L, NEFL, HARS1, EXTL3, GIT2, PHF2, PDZD4, SHE, ABCA3, SEC23A, RUNX1T1, ADSS2, GHRH, DNAAF5, AMY1A, ABCB1, LFNG, PAG1, GPR6, TMEM144, LIMD1, CDK5R2, LPCAT1, DECR1, ACY1, TLCD3B, IMP4, ZDHHC22, TRIM9, NSG2, WSB1, KCNK5, PSMB6, NKX2-1, ESRRA, TMED6, ATP5MC2, INSM1, SHROOM2, CAMK2N2, SMPDL3B, KLHL14, APOBR, SYTL3, PTF1A, CHGA, IHH, PHPT1, TIAM1, TMEM150A, GUCA2A, SCGN, DDC, UGT2B4, ANXA1, FYN, C4A, C2CD4B, TM4SF5, SH3GL2, KCNK13, UCK2, MPPED1, SERGEF, KCNC2, PARP15, RET, PTGES2, MARCHF4, SGSM1, SLC4A4, SIX3, SLC12A8, FOXI1, KCNK10, FBXO39, CNKSR3, CCDC178, TNFRSF10B, DUSP4, SLFN12, CADM1, FAM163B, RNF128, MAPRE2, SYP, GALNT10, DGKB, CTAG2, VSNL1, UNC79, ARSL, ZC3H12D, PLEKHD1, PDK4, PROC, SCARF1, ADCY1, SIL1, SOSTDC1, DEK, ADCYAP1, CSF3R, GPR39, MAP1B, TOX, PRDM16, SOX9, FOXA3, RAB31, TPCN2, MYO1G, L1CAM, ASB15, TLR2, CHPT1, ANG, SAMD4A, MS4A14, LRRN4, PPP4R3B, SPTB, ZNF511, ABLIM2, CASS4, RAB3C, WDR12, KDR, AKR7L, NOD2, TM4SF4, TNS1, GASK1B, NOB1, ADCY7, AMBP, ZNFX1, PBX3, KCNC1, DSC2, ATF7IP2, PHGR1, ACTRT1, TPD52L1, SERTM1, FAM167A, KCNH5, FSTL4, SEC11C, NPAS4, PPP2CB, KIF16B, PDE4DIP, CYC1, SPINK1, NIBAN1, IQCC, TESMIN, C8orf76, KCNMB2, NEUROD1, EXOSC4, JAML, IL2, ANGPTL3, GFI1B, MBIP, CCT3, MS4A8, TCERG1L, RUNX1, FARSB, RASGRP4, KCNH7, FYCO1, EFCAB14, RXFP3, NOP16, COMTD1, CDC42EP4, SRRM4, ADAM15, PRSS53, UTRN, TRADD, RARG, ARAP1, NEXMIF, CDK19, RDH12, TCEAL3, CALCA, CIROZ, UCHL1, DLL3, PTGER2, SYNE1, PTPN22, IDO2, ST8SIA5, GADD45G, DPP10, MGAT4C, ATP8A2, SAMD9L, ENAM, MYO1F, PTPRS, TTC21B, THPO, FZD7, ATCAY, ARHGEF6, LRP1, TLE5, KGD4, SYT4, MCL1, PIGR, ANXA13, KCNA1, MYG1, SLC7A2, CD99L2, CRYBA2, GCH1, RAB3B, PHYHIPL, ID4, ASCL1, DNAJC12, KIF12, TARBP1, B3GNT8, GRP, KCNK3, PDXP, SGCB, FBXL15, UBA7, SFXN4, NECAB3, ATP2A3, HEATR5A, ANKS4B, RGS7, FRMPD2, RGS17, STARD10, GABRA1, FLVCR2, STAT4, GRIK3, ITGAX, NPPA, SELENBP1, CDK5R1, TGFBR2, RPH3AL, VANGL2, CLVS2, DNALI1, MARCHF9, RAN, KCNE4, NEFM, SCG3, TMEM74, RIPK2, PA2G4, FFAR2, PTP4A3, NOL4, CCKBR, ASXL3, MMD2, MYT1L, ITGAM, CCDC102A, NDUFB9, RAP1GAP2, NHLRC3, HOXC8, ZNF175, FAH, CACNA1A, FCHO2, GAD2, DNAJC6, XPO1, RIMKLA, PCDHGC4, NLRP12, OTULINL, XBP1, NBPF10, STUM, C12orf42, FAM178B, OIT3, CISH, ASAP2, SMARCB1, FGA, PLEKHH2, TTLL4, EPOR, KCNJ11, ENDOG, LYSMD3, KRT16, CPM, ABCC8, MALL, SLC52A2, KIF1C, GNAO1, ISL1, KRT23, NAXE, SH3RF3, COX7B2, ABCC6, GGTLC1, VENTX, KCTD8, FGB, PARM1, FBLN7, SOX1, NQO1, PGAP1, TRPM6, TBC1D8, RXRG, TNFRSF1A, DTX4, PRMT8, CD33, SNX6, PRUNE2, NDUFV2, POGLUT3, PRELID1, TRPM8, HACD4, NMUR2, CELF3, HNF4A, MTMR7, GOLGA7B, CA5A, NPC1L1, TOX3, RFX6, SLC27A4, TBC1D2, CRHR1, TMEM61, ITGB7, FAM174B, NXPH1, CTXN2, SEZ6, NRXN1, DCX, HECTD1, CSF2, GSTA2, IL1RAP, SNAP23, SLC39A5, SEL1L, SYT10, CTAG1B, NBPF14, DLL4, SRP54, PRORP, KCNH6, DAP3, ERP29, SCG2, ST6GALNAC4, ERO1B, SEZ6L, HOPX, STK17B, ICA1L, IGFBP1, GYPB, BAALC, SLC24A3, MCCC2, POP5, CHRM4, TRANK1, LHX2, DNAH11, EIF4E3, TRAP1, SYTL2, RNF149, PSIP1, SLC35D3, GFI1, ORC2, RAX, TMED9, NOTCH2, UQCRB, PCSK1, SLC8B1, MRPL12, KLK12, MAPKAPK3, PCSK2, FCGRT, VEZF1, GLMP, CRLF1, STK32A, GPBAR1, CDK5RAP1, CABP7, SLC33A2, CEACAM5, ACTL6B, C8orf34, NR0B2, RBFOX1, TP73, EDEM1, TAFA1, SLC36A4, CNGA3, FGL1, GPR12, SIRPB2, KLB, JAM3, WDR43, GRIN2C, GUCY2C, CCDC34, PLIN3, MTURN, MEFV, MRPL38, NTHL1, ZMAT4, AKR7A3, CDH7, B3GNT7, ITGB4, TTR, CER1, ASB3, DMRT2, SLC12A5, ZNF836, TAGLN3, MPDU1, RGL3, UMODL1, CEP68, DLK1, C2CD4A, VSTM1, CPE, TMEM63C, CDC42EP1, F2, CEP41, MYC, MUC21, TUBA1A, TENM4, FBXW5, FGG, SLC41A2, HNF1A, CIITA, SLCO4A1, ENO3, XTBD1, C1QL3, VTN, NFKBIZ
